Paper: PMC8415484 (part 2 of 2)
Source: Rummagene, which extracts columns of genes from supplementary tables. Genes are given as human symbols even where the study used another organism, and not in the table's order.

Column: Table_3.xlsx-Sheet1-Unnamed_3
Caption: and complete information on the DEPs and paired SAM results can be found in **Supplementary Tables 3**  Click here for additional data file
Genes (1034): RMDN1, HCFC2, ARPP19, GATA3, TDO2, UBB, DIAPH1, IL7R, ZNF613, KPNA2, SLC6A6, MECR, INTS11, GOT2, BRD7, SLC6A9, SPRYD3, IL2RB, ANP32E, DDX52, RAB9A, RIMS2, SERAC1, HSPA5, DCAF10, TMEM43, NPL, BTBD1, SELENOH, IRF8, CDH11, HPN, TRNAU1AP, ARL4C, SURF6, AP1S3, CMPK2, PDLIM1, CTPS1, HHLA2, DENND10, ARF4, APOO, MANBA, CD274, PPP3CA, PWWP3B, FRK, H1-10, PRMT3, CLDN4, ALPK1, ADPRH, TFE3, TJP1, SP2, TFPI2, ATOX1, RXRG, CS, HARBI1, ATP6V0E2, PIP5KL1, GRAMD2B, OSBPL9, HIGD1A, PUM3, MUL1, GPR4, TM9SF4, ILK, BCL6, XAF1, FUCA2, PICALM, ALKBH3, NAA10, PLOD3, CFD, SLC49A3, SCPEP1, ERN1, PTP4A2, BDKRB2, LIPH, SCN2A, TNF, DSG1, PICK1, ITM2A, GCHFR, NLRC5, MYCBP, ST3GAL1, PFKFB3, ALOX12, MOB1A, GLUL, PPIB, NFU1, NOP56, CD53, MMP13, STARD10, AGL, CHAF1A, POT1, ENOSF1, CH25H, JUN, KIF20B, ZC3H15, UGDH, VSNL1, GALC, TANGO2, IP6K2, RBP7, SPTBN1, BTG1, KLF4, SOCS1, ANKRD55, THUMPD2, FOXP1, DRAM2, COCH, GEMIN7, RGS1, GTPBP4, DDR2, RHOF, MAN2B1, CASQ2, COMTD1, EIF4A2, RHOG, TSPAN5, PRF1, NGDN, NHSL2, FADS2, LIPG, FADS1, ZKSCAN3, CYSLTR2, CLCC1, KAT6B, ZFAND6, NT5C2, ABI1, CLEC11A, ANXA5, SH2D1A, SHQ1, CHD2, DGAT1, WARS1, PCK2, UTP18, GMDS, ANK1, SLC31A1, NTMT1, GBP4, SUCLA2, SERPINA10, USP48, AGA, RPF2, MPP1, CDKN1B, ERG28, DNAJB12, CSKMT, GADL1, PPIL1, ABHD14B, FBF1, ESYT1, BMAL1, DNAJC24, RPL12, BNIP3L, TPP1, STT3A, NINJ1, PHF5A, DDX5, COX6B1, RPS5, PLSCR1, ANXA13, TXN2, CD9, CCL7, ERVFC1, PPA1, WHRN, SLC25A34, BRK1, MOCS2, BCCIP, CHTOP, ADAM33, WDR77, SMC4, USP39, PEG3, GRN, MTRR, CD2, MYC, MAP7, GALNT7, HSPA9, PFKFB2, ARAP3, GRK5, NAAA, TOB1, CEBPD, MVK, RPL7, PNO1, USP15, APPBP2, XCR1, NMD3, PFKFB4, BDH2, GGH, RPS6KA1, MFSD11, PSMA5, SMPD4, WDR26, MSRB1, KLF9, PAPSS2, TESK2, TMEM26, MRNIP, PDPK1, MCCC2, MYLK, CCL4, NEK6, SSUH2, DKC1, ITGA8, NAGA, NEIL1, SIDT2, ACOX3, EXOC3L2, SLC25A35, MRPS30, RBM28, SLC39A1, CPT2, TK1, TDRKH, LTA4H, HERC4, TCN2, HSP90AA1, GSTZ1, ANLN, MCAT, IDH3G, TXNIP, CRYM, GLOD4, ATP5PF, ITGAE, CD302, BHLHE40, RAC1, SESN1, CXCR4, TNFRSF11B, RPS8, CDC50A, GBA2, DEF6, SVIL, SYPL1, CEACAM1, ZNF502, RAB8A, DMAC2, STAT1, LBH, PLAC8L1, OTOL1, ETV4, RAB39B, CD276, HABP4, KLC4, ACSS3, ANO5, FOXK2, CAMK2D, CTBS, FABP3, AMT, INPP4A, TPBG, ATG4C, RPP30, SYK, TNS3, CPVL, NDUFB5, PIK3IP1, TLR9, NDUFB8, IER5L, VAT1, UQCRC2, AIF1, APBB1IP, ENTPD2, MAP4K2, A2M, GET1, MPV17L, SLC25A1, CPSF6, TMEM33, NBEAL2, CRYL1, GSTA2, STRN3, ENDOD1, UBE2K, FOXP4, GADD45G, CLEC4M, OLA1, DUSP22, CCDC87, HPS4, FAM219A, COG2, GLS, MND1, ACP7, CCT3, ASS1, DRAM1, GFI1B, RPL10A, UBE3A, HEXB, APP, ARHGAP15, CGREF1, PTPRK, TGM2, STOM, ALAD, ZNF573, BRCA2, SCARB1, KDR, ACVRL1, STT3B, KDM4A, TMOD2, CLEC4E, BIN3, TRIM35, RBM12B, EVA1B, PLBD1, UBE2R2, CTH, ZNF300, ACTA2, HEBP2, COQ6, HYAL2, ZCCHC8, MCTP1, RGS5, CD79A, PLBD2, MYH11, UROS, TRIM25, LGALS8, RDH12, BAHCC1, HLX, PRSS16, SAMD9L, ID3, MAN2B2, JUP, PRKN, ZNF395, CLIC2, ADGRG3, ABHD10, C1QB, PSTPIP1, MAF1, RNF135, SPART, ACLY, CDK2AP1, PRODH, SLC12A4, EHMT1, GLDC, CTSF, NPM1, RETSAT, RANBP1, IRF7, CTSA, PLK4, PGBD3, ADA2, PRXL2A, PPA2, SLC5A2, RAB22A, MBL2, A3GALT2, EEF2, ALOX5AP, ITM2B, EXOSC2, FPR1, POU2AF1, FIS1, TGM1, TF, SH2D4A, HBEGF, RBBP7, B4GALT5, DAB2, LAP3, ZBTB14, LIPA, POLR1F, ENTPD6, GAMT, DPYSL2, MPC2, FASN, SDR39U1, RRP8, GNL3, ABCB6, JUNB, RASGRP2, PIM1, GFUS, PDCL, YWHAZ, SQLE, SLC25A43, TGS1, CCDC28A, CAT, ALAS1, ETFA, LPAR6, HARS1, ATP6AP1, SLC45A3, SDF4, CSF1R, GPR137B, TNFRSF6B, IFI44L, PIGR, CHST12, LGALS9, DIMT1, IL12B, ARMC2, ODC1, CERT1, FKBP5, DPH2, DHRS11, PSMA2, ASRGL1, MCUR1, CREM, SEMA7A, TEX261, UQCRH, ZNF549, TAPBPL, TBC1D15, ATRAID, PLD3, PJA2, ITGB5, MAP3K1, HNMT, NSDHL, ARG1, COPS7B, ASAH1, LSM1, AGPAT5, NFYA, BCL10, RFLNB, GCDH, GRINA, PACSIN3, SPINK1, TSR1, SDHA, EXOSC6, B3GNT3, GLCCI1, HPSE, NECTIN1, ZDHHC7, PTBP2, KMT5A, RNF138, GALK1, PIK3R1, CKM, MPHOSPH10, ETV6, ACP2, CRY1, ALDH2, JPT1, PAFAH1B3, MEAF6, THTPA, LRRFIP2, ATP6V1H, ZNF106, PARP12, OLFM4, RBBP9, CCL16, AK4, TMEM120B, ABHD4, SSPN, RNASET2, FARP1, EML3, GNG7, MYL9, NPEPL1, TGFBI, CRTAM, UROD, PRR5, SDCBP, GBP3, CASP3, DDX49, BCKDK, SEC24C, TEX10, ZNF771, IRF3, MPC1, LCP2, METAP2, CD28, ABCB9, BLVRB, RPS7, AURKB, TRIM39, HIRIP3, OBSCN, KDELR3, COMMD7, RNFT2, BTAF1, LSS, CNOT10, URB2, NDRG1, USP46, SRC, PSMB3, UBE2D2, IFIT5, OARD1, TPM4, SNX8, GSDME, RPSA, GPI, TMEM218, IL1R1, ABHD12, RTN3, TSC22D3, VCP, SRRT, UTP20, SAT1, KLF2, RRP9, IL2RG, TYROBP, GULP1, LGALS3BP, PSME3, NUP54, GIMAP7, NHP2, ABCC5, CD83, RPS9, NR4A1, HDGFL2, CRYAB, RIGI, SIRT5, EPHX2, ABCB1, DRG1, ELOVL6, NXNL2, TPK1, GPR155, CDS2, PSMA7, MATK, PIK3CG, ATP5F1C, MED16, CBFB, DCTD, ADRB2, SPRY2, ABCB10, TMEM229B, KIF4A, IQGAP1, WDR91, TRAF3IP2, HEXA, TIMD4, PLXND1, PIK3R3, NAA50, TEKT4, PPT1, SERPINC1, QRICH1, PPP5C, PLXNA3, ADIPOR2, SULT2B1, MSMO1, SOX4, GGCT, TENT5C, PIM3, MAP4K5, MS4A8, PDIA3, LYN, CST7, IQCC, RPS20, QRICH2, FKBP1A, DAZAP1, CIDEB, PXN, RADIL, HADH, MAG, DHCR7, NCKAP1, SPPL2A, TGFB1, SLC46A2, LTB4R, TSPAN9, CABIN1, SEPTIN7, ETNK1, AGPAT3, P2RY1, IGLL5, HYI, TTF1, SELP, COQ4, IFIH1, HEATR1, PLA2G15, BTLA, ECM1, CLNK, ZDHHC6, TMEM50A, SLC2A9, TMED5, TAX1BP1, ITGA5, PIKFYVE, DPP7, MMS19, MEFV, CLNS1A, VTCN1, C3AR1, TSPAN3, SMAD5, NEFH, NR1D2, CYP7B1, ELAC2, NOP14, F2RL1, TSKU, GAR1, PTER, RHAG, REXO2, TXNRD3, PSMD1, TPM1, SNTB1, CTSC, PPRC1, STK38, C5AR1, SRPRB, EHD4, RGN, HPGDS, NPC2, ZNF8, PDCL3, SPECC1L, PLCXD1, SLC12A9, RAD18, WBP4, ERCC4, ZBTB7A, MBOAT2, CTSB, PLEK, GBA1, IGFBP4, KATNA1, ABCF2, GIP, CIART, HLA-DPA1, TRIM47, VRK2, CLN8, LGMN, ALDH3A2, HCAR2, GFI1, TRIM16, PARP15, SRFBP1, CERKL, IDUA, BSCL2, UAP1, SLA, RBM4, RABIF, CDC27, CYB561A3, LIMD1, RUBCNL, ARPIN, RAP2B, PXMP2, HELZ2, F13A1, TRPV1, IL1B, ZNF710, RAB13, ST3GAL4, RAB44, KIAA0319L, MAP3K20, CD300LB, ARHGAP22, HSPE1, DMXL2, ART5, RPL27, PABPC4, RPA1, MFAP4, GJB2, NDUFA1, TRIM27, DUS4L, USP18, YWHAE, CYTIP, RUFY2, DHX33, RGS18, GADD45A, DNAL1, TRAM2, FABP6, SUB1, DDX21, MALT1, DOCK4, DCAF6, EOMES, TMEM179, SNRPD3, S100A4, NDRG3, BOP1, IGSF8, STK10, BNIP3, INSIG1, RNF114, UNC119B, HEMK2, LONRF2, SCAND3, YIPF5, TIMP2, EEPD1, TMOD4, VARS1, ATP6V0D1, PRKCSH, COXFA4L3, RPL13, DIPK2B, GZMA, PARP11, DNASE1L3, DAZ2, STAT4, FKBP1B, PKIG, BIRC6, STMN1, B4GALT4, SLC2A6, CDKN2D, PSEN2, DUSP6, SCIN, TMEM9, IFT56, COA4, VCAM1, SLC29A2, CGNL1, BLCAP, POGLUT2, TAL1, PECR, TAPBP, UTP25, ITPR1, MX2, P4HA1, PSMB5, OSTM1, GOT1, UTP14A, FMNL1, ENPP4, SAMHD1, CEACAM20, FCRL5, PARP9, CTTN, ALAS2, MRC1, EEF1D, LAMTOR5, ATP23, CEBPE, NAP1L1, PERP, SERPINB10, UGT2B10, CLCN2, HACD4, AKTIP, DNASE2, GZMK, SLC4A1, CFAP46, ATP5IF1, GSN, HSPD1, ZMYM4, ALOXE3, ASTE1, FH, GNA14, CHIA, NCOA7, TRIM45, CYP4F3, TMEM254, CCDC90B, PRDX6, SLC37A2, AKIRIN2, DPH5, PEMT, MTHFD2, DCAF1, PDIA4, CISD1, P2RY11, CYB5A, NLRC3, PTPN22, MAGT1, RIN2, SLC44A2, DNMT3B, DSP, TMEM163, GNS, P2RY8, RIDA, GPD1, PLAAT4, RIOX1, LPAR4, ANKH, PIP5K1B, KYNU, MUC3B, PLPBP, TMEFF1, RPL3L, IVD, SLC35F2, BHLHE41, RGS2, HAPLN2, NMT1, LGALS3, SYNDIG1L, CLN3, MRPS7, RHBDD1, VSTM4, COX16, MACF1, CSRP2, KMO, FCGR1A, PHTF2, LPL, DBI, SEC61G, CMTM7, THAP4, PLAT, AFMID, GLRX5, SERINC5, TTLL1, RIPOR2, SFXN2, HSBP1, RSAD2, LIPE, CALR, UFD1, RBM38, CPLX1, NDUFA7, BLOC1S5, MYT1L, ID2, DUSP2, IFI44, ATP6V1B2, DNAJC3, KIF2C, RSPRY1, PEPD, ATIC, LMAN2, IFI30, GSTM3, LBP, GSTO1, CXCR1, G0S2, RPL18A, PYGM, MICU2, ARHGEF10, TSPAN7, CCNB1, ZNF264, NELFCD, POLR3GL, CSF3R, GSTT1, TOE1, SLAMF8, NAMPT, AIFM2, SLC17A5, KEL

Column: Table_7.xlsx-Sheet1-Unnamed_4
Caption: macrophage-like cells in (32) (Supplementary Table 6). The gene pathway enrichment analysis shown in **Supplementary Table 7**  Click here for additional data file
Genes (16): IL1B, ALAS1, CCL13, NCKAP1, LYN, PDE3B, HDAC2, JUN, UGDH, SLC25A1, IFIH1, MAP4K1, CD2, PDPK1, ACTA2, VCAM1

Column: Table_7.xlsx-Sheet1-Unnamed_5
Caption: macrophage-like cells in (32) (Supplementary Table 6). The gene pathway enrichment analysis shown in **Supplementary Table 7**  Click here for additional data file
Genes (23): ITGB5, CAP1, CD83, SYK, CCL2, CASP3, CPT1A, SCIN, LYN, INSIG1, ITGA4, YES1, UBB, MAP4K1, YWHAE, VCAM1, TNF, JUN, CHIA, JUP, GLDC, GSN, ALAS1

Column: Table_7.xlsx-Sheet1-Unnamed_6
Caption: macrophage-like cells in (32) (Supplementary Table 6). The gene pathway enrichment analysis shown in **Supplementary Table 7**  Click here for additional data file
Genes (23): ARG1, HEXB, JUN, GMDS, NCKAP1, ITGA4, CTTN, TPM4, CD5, IRF3, IL1B, ALAS1, ODC1, GLS, SYK, PDPK1, PIK3R1, GSN, VCAM1, TNF, SOCS1, MAX, TNFAIP2

Column: Table_7.xlsx-Sheet1-Unnamed_7
Caption: macrophage-like cells in (32) (Supplementary Table 6). The gene pathway enrichment analysis shown in **Supplementary Table 7**  Click here for additional data file
Genes (22): ODC1, HEXB, HSPA5, NFYA, PDPK1, CREM, UBE2D3, ITGA2, PIK3R3, FN1, TNF, JUN, ABI1, ZBTB7A, CD28, SYK, ILK, IL2RB, CASP3, MYH11, STAT1, MED16

Column: Table_7.xlsx-Sheet1-Unnamed_8
Caption: macrophage-like cells in (32) (Supplementary Table 6). The gene pathway enrichment analysis shown in **Supplementary Table 7**  Click here for additional data file
Genes (21): SAT1, G0S2, PIK3R3, IL1B, ALDH3A2, PIK3CG, PIK3R1, YES1, TPK1, RAC1, UAP1, PDPK1, LPL, NAMPT, PDE3B, MAX, MYL9, STAT1, TNFAIP2, CCL2, NLRC5

Column: Table_7.xlsx-Sheet1-Unnamed_9
Caption: macrophage-like cells in (32) (Supplementary Table 6). The gene pathway enrichment analysis shown in **Supplementary Table 7**  Click here for additional data file
Genes (19): CD9, ID3, STAT1, NR1D1, GBA2, FN1, ITGA2, PIK3R1, MATK, CBL, ILK, UBE2K, RAC1, LPL, NPL, PIP5K1B, SCIN, TIMP2, PDPK1

Column: Table_7.xlsx-Sheet1-Unnamed_10
Caption: macrophage-like cells in (32) (Supplementary Table 6). The gene pathway enrichment analysis shown in **Supplementary Table 7**  Click here for additional data file
Genes (16): AP1M1, GALK1, FN1, PIK3R1, MMP13, GP1BA, PIK3CG, CBL, SACS, MED16, ADRB2, SLA, PIK3R3, ITPR1, RAC1, HPSE

Column: Table_7.xlsx-Sheet1-Unnamed_11
Caption: macrophage-like cells in (32) (Supplementary Table 6). The gene pathway enrichment analysis shown in **Supplementary Table 7**  Click here for additional data file
Genes (15): PTPRK, CXCR4, PIK3R1, IQGAP2, CREM, GBA2, FCGR1A, ENPP4, IL1B, BMAL1, PAPSS2, PIK3R3, TNF, GLS, CBL

Column: Table_7.xlsx-Sheet1-Unnamed_12
Caption: macrophage-like cells in (32) (Supplementary Table 6). The gene pathway enrichment analysis shown in **Supplementary Table 7**  Click here for additional data file
Genes (11): ALAD, PIM2, NAMPT, FCGR1A, PIK3CG, TNF, CXCR4, ACLY, IQGAP2, PIK3R1, GP1BA

Column: Table_7.xlsx-Sheet1-Unnamed_13
Caption: macrophage-like cells in (32) (Supplementary Table 6). The gene pathway enrichment analysis shown in **Supplementary Table 7**  Click here for additional data file
Genes (13): RAC1, LPL, CBL, HNMT, CAT, PLD3, STRN3, FCGR2B, THTPA, PIK3R1, MED13, BNIP3L, CD22

Column: Table_7.xlsx-Sheet1-Unnamed_14
Caption: macrophage-like cells in (32) (Supplementary Table 6). The gene pathway enrichment analysis shown in **Supplementary Table 7**  Click here for additional data file
Genes (10): SAT1, CPT2, MED16, PAG1, CD96, PIK3CG, PERP, IL4I1, BMAL1, CCL2

Column: Table_7.xlsx-Sheet1-Unnamed_15
Caption: macrophage-like cells in (32) (Supplementary Table 6). The gene pathway enrichment analysis shown in **Supplementary Table 7**  Click here for additional data file
Genes (11): WARS1, PIK3CG, CASP3, TNF, PPP3CC, CDH4, TTN, ACTA2, NSDHL, PIM2, FASN

Column: Table_7.xlsx-Sheet1-Unnamed_16
Caption: macrophage-like cells in (32) (Supplementary Table 6). The gene pathway enrichment analysis shown in **Supplementary Table 7**  Click here for additional data file
Genes (10): SYK, CTTN, RPL18A, NAMPT, TGS1, LCP1, MED13, BCL6, LTB4R, APBB1IP

Column: Table_7.xlsx-Sheet1-Unnamed_17
Caption: macrophage-like cells in (32) (Supplementary Table 6). The gene pathway enrichment analysis shown in **Supplementary Table 7**  Click here for additional data file
Genes (10): HABP4, PIK3CG, GRK5, PIM2, ABI1, VPS13A, ANKRD1, CD28, A2M, CPT2

Column: Table_7.xlsx-Sheet1-Unnamed_18
Caption: macrophage-like cells in (32) (Supplementary Table 6). The gene pathway enrichment analysis shown in **Supplementary Table 7**  Click here for additional data file
Genes (11): CALU, HYAL1, RAB11B, RAC1, DPYSL2, CTPS1, E2F4, HADH, TGS1, PIP5K1B, HBEGF

Column: Table_7.xlsx-Sheet1-Unnamed_19
Caption: macrophage-like cells in (32) (Supplementary Table 6). The gene pathway enrichment analysis shown in **Supplementary Table 7**  Click here for additional data file
Genes (8): RAC1, URB2, GNB4, STK38, DNAJC3, ANKRD1, PIP5KL1, PAG1

Column: Table_7.xlsx-Sheet1-Unnamed_20
Caption: macrophage-like cells in (32) (Supplementary Table 6). The gene pathway enrichment analysis shown in **Supplementary Table 7**  Click here for additional data file
Genes (8): CYSLTR2, CD9, HCFC2, PRODH, LIPG, BDKRB2, FCGR2B, PIP5K1B

Column: Table_7.xlsx-Sheet1-Unnamed_21
Caption: macrophage-like cells in (32) (Supplementary Table 6). The gene pathway enrichment analysis shown in **Supplementary Table 7**  Click here for additional data file
Genes (8): PPRC1, A2M, BCL6, PAG1, ZBTB7A, RAC1, E2F4, NAMPT

Column: Table_7.xlsx-Sheet1-Unnamed_22
Caption: macrophage-like cells in (32) (Supplementary Table 6). The gene pathway enrichment analysis shown in **Supplementary Table 7**  Click here for additional data file
Genes (7): HADH, A2M, DNAJC3, CPT2, DNMT3B, GBP1, CD22

Column: Table_7.xlsx-Sheet1-Unnamed_23
Caption: macrophage-like cells in (32) (Supplementary Table 6). The gene pathway enrichment analysis shown in **Supplementary Table 7**  Click here for additional data file
Genes (6): CASP3, MTHFD2, CPT1A, CAP1, ANKRD1, MAP4K1

Column: Table_7.xlsx-Sheet1-Unnamed_24
Caption: macrophage-like cells in (32) (Supplementary Table 6). The gene pathway enrichment analysis shown in **Supplementary Table 7**  Click here for additional data file
Genes (6): DKC1, HSPA9, HADH, CYB5A, TIMP2, CHKA

Column: Table_7.xlsx-Sheet1-Unnamed_25
Caption: macrophage-like cells in (32) (Supplementary Table 6). The gene pathway enrichment analysis shown in **Supplementary Table 7**  Click here for additional data file
Genes (6): IL1B, BNIP3L, NFYA, ID3, VCAM1, CPT1A

Column: Table_7.xlsx-Sheet1-Unnamed_26
Caption: macrophage-like cells in (32) (Supplementary Table 6). The gene pathway enrichment analysis shown in **Supplementary Table 7**  Click here for additional data file
Genes (6): JUN, JUP, ARG1, CCL2, G0S2, PFKFB3

Column: Table_7.xlsx-Sheet1-Unnamed_27
Caption: macrophage-like cells in (32) (Supplementary Table 6). The gene pathway enrichment analysis shown in **Supplementary Table 7**  Click here for additional data file
Genes (6): CD9, NFYA, GSTO1, FN1, ODC1, MBOAT2

Column: Table_7.xlsx-Sheet1-Unnamed_28
Caption: macrophage-like cells in (32) (Supplementary Table 6). The gene pathway enrichment analysis shown in **Supplementary Table 7**  Click here for additional data file
Genes (5): HSPA5, ABCC5, NR1D1, CREM, MICAL2

Column: Table_7.xlsx-Sheet1-Unnamed_29
Caption: macrophage-like cells in (32) (Supplementary Table 6). The gene pathway enrichment analysis shown in **Supplementary Table 7**  Click here for additional data file
Genes (5): STAT1, ALDH3A2, LSS, PIK3R3, AMT

Column: Table_7.xlsx-Sheet1-Unnamed_30
Caption: macrophage-like cells in (32) (Supplementary Table 6). The gene pathway enrichment analysis shown in **Supplementary Table 7**  Click here for additional data file
Genes (5): VBP1, ACTA2, GALC, CXCR4, CTPS1

Column: Table_7.xlsx-Sheet1-Unnamed_31
Caption: macrophage-like cells in (32) (Supplementary Table 6). The gene pathway enrichment analysis shown in **Supplementary Table 7**  Click here for additional data file
Genes (5): SQLE, BNIP3, KMO, RBL2, DDX21

Column: Table_7.xlsx-Sheet1-Unnamed_33
Caption: macrophage-like cells in (32) (Supplementary Table 6). The gene pathway enrichment analysis shown in **Supplementary Table 7**  Click here for additional data file
Genes (5): PIKFYVE, COX6B1, ACTA1, CD2, IQGAP2

Column: Table_7.xlsx-Sheet1-Unnamed_34
Caption: macrophage-like cells in (32) (Supplementary Table 6). The gene pathway enrichment analysis shown in **Supplementary Table 7**  Click here for additional data file
Genes (5): CBL, UCK2, PPA1, FABP6, ALDH3A2

Column: Table_7.xlsx-Sheet1-Unnamed_35
Caption: macrophage-like cells in (32) (Supplementary Table 6). The gene pathway enrichment analysis shown in **Supplementary Table 7**  Click here for additional data file
Genes (5): CTH, ACLY, FASN, MTHFD2, TTN

Column: Table_7.xlsx-Sheet1-Unnamed_36
Caption: macrophage-like cells in (32) (Supplementary Table 6). The gene pathway enrichment analysis shown in **Supplementary Table 7**  Click here for additional data file
Genes (5): IL1B, DHCR7, PPA1, UGDH, SOCS1

Column: Table_7.xlsx-Sheet1-Unnamed_37
Caption: macrophage-like cells in (32) (Supplementary Table 6). The gene pathway enrichment analysis shown in **Supplementary Table 7**  Click here for additional data file
Genes (5): ACOX3, BDH2, GRK5, CTH, ABI1
